Paper: PMC12903495
Gene lists read by software from the paper's tables and supplementary files (Rummagene). Names were converted to human gene symbols, whatever the organism studied; row order is not kept.

Column: 12967_2025_Article_7175.nxml-Table_2-Gene_ID
Genes (10): SLC16A2, TMEM132D, GK, H1-1, GLT1D1, ZNF37A, DPP6, PCDHA6, PCDHGA3, SLC15A4

Column: 12967_2025_Article_7175.nxml-Table_3-Gene_ID
Genes (24): NAA10, PDHA1, PCDHGA4, HSD17B10, RPL10, DNASE1L1, ANKRD20A1, PCDHGB3, GABRG3, PCDHB8, ZIM2, ZNF41, SLC30A8, TSPAN7, CCNQ, HAUS7, PCDHGB2, PEG3, NCAM2, JADE3, NDUFB11, TGM4, IDH3G, PCDHGB1

Column: 12967_2025_Article_7175.nxml-Table_4-Transcription_factor
Genes (19): TP63, PEG3, CES1, PCDHA6, NDUFAF1, TGM4, SETD1A, PCDHB8, DOCK11, SLITRK4, ZNF558, ZIM2, DRC4, CDH4, PBX1, INPP5F, CHAT, GOLGA7B, WNT7A

Column: 12967_2025_Article_7175.nxml-Table_4-Downregulated_gene_target
Genes (33): GLT1D1, ZNF492, FAM50A, ZNF41, TMEM132D, POTEF, SLC16A2, AMMECR1L, OCA2, IKBKG, GABRA5, GABRG3, NAA10, HAUS7, SSR4, G6PD, RPL10, DNASE1L1, JADE3, HSD17B10, PLXNA3, PCDHGA5, EMD, DPP6, SLC10A3, PCDHGA3, GK, NCAM2, TSPAN7, ZNF726, SLC15A4, ZNF37A, IDH3G

Column: 12967_2025_Article_7175.nxml-Table_6-Gene
Genes (10): NES, DPP6, NANOG, MAP2, GFAP, GAPDH, GABRG3, POU5F1, SOX1, H3-3B

Column: 12967_2025_7175_MOESM3_ESM.csv--ENSEMBL
Genes (142): COBL, SCML2, NDUFB11, CAT, FAM3A, TMEM132D, SPTLC1, BAHCC1, DRC4, SLC30A8, SLC10A3, NOL4L, MYO1F, PCDHGA7, PEG3, ABCD1, ATP5PO, ZNF430, GDI1, WSCD2, ROR2, HAUS7, NKX2-3, VAX1, DPP6, TRIM61, ZNF441, GPRASP3, BRINP2, LSM10, PALM3, FLNA, ZNF492, WDR44, CBLN2, CDKL5, DUSP9, CLCN5, KAT7, L1CAM, RAD51B, PCP4, DOCK11, PDHA1, ANKRD30B, GLT1D1, SCTR, APLN, GRIN3A, ZNF41, LIPC, RP2, GSPT2, OCA2, ZCCHC13, BLOC1S6, POLR2B, DSCAM, DNTT, MAGED1, PDIA6, NALF1, GABRA5, SSBP3, RBFOX1, SASH1, IRS2, UBP1, FZD10, KCNIP4, DNASE1L1, PCDHA6, SLC6A8, IDH3G, ZNF37A, EMD, GABRG3, PLA2G2D, RPL10, TSPYL2, CIDEB, BSDC1, PDZD4, BGN, HSD17B10, TRIM58, RUBCNL, AVPR2, RBM10, NOTCH3, ARHGAP4, CENPVL3, ARAF, TRPM3, RAI2, CACNA1A, PNCK, BACE2, ZNF132, PHKA2, TSPAN7, ILF3, NDRG3, RMP64, SLC16A2, BCAP31, PCDHGA3, LDOC1, PQBP1, CDH4, USP29, G6PD, JADE3, MECP2, CES1, SLC25A53, UBE2A, SLITRK4, HTR5A, ZNF726, RENBP, TYW3, PLXNA3, MBD3L1, SLC15A4, TCERG1L, GK, FAM50A, TET3, ACOT9, ARMCX5-GPRASP2, RADX, STIM1, PPEF1, INPP5F, IRAK1, CCNQ, LAGE3, ATP2B3, KLHL13, PLXNB3, WDR27

Column: 12967_2025_7175_MOESM3_ESM.csv--SYMBOL
Genes (143): COBL, NOL4L, PHKA2, ATP2B3, ZNF726, TMEM132D, NDUFB11, CBLN2, TRPM3, SLC10A3, LOC105375817, LIPC, DNTT, CDKL5, GDI1, DUSP9, NKX2-3, GLT1D1, NDRG3, WDR44, FLNA, HAUS7, EMD, SPTLC1, SSBP3, ARAF, ZNF430, L1CAM, MECP2, TSPYL2, TSPAN7, TET3, ARMCX5-GPRASP2, LSM10, ZNF132, PCDHGA3, PALM3, TYW3, BSDC1, ZNF41, PLA2G2D, PDZD4, ZCCHC13, PNCK, KAT7, RPL10, ATP5PO, ABCD1, DOCK11, STIM1, HSD17B10, CCNQ, SCTR, FZD10, DSCAM, TRIM61, JADE3, RBFOX1, GRIN3A, ZNF441, TCERG1L, HTR5A, ZNF37A, PLXNA3, LDOC1, WDR27, SLC16A2, AVPR2, RAD51B, MAGED1, OCA2, PDHA1, TRIM58, SLC25A53, ZNF492, BGN, SCML2, CAT, SLC6A8, SLC15A4, BRINP2, PDIA6, DNASE1L1, ACOT9, GSPT2, KLHL13, BCAP31, PCP4, GK, RMP64, CES1, NOTCH3, RP2, CACNA1A, LAGE3, SASH1, CIDEB, PCDHGA7, IRS2, DRC4, CENPVL3, ANKRD30B, BAHCC1, GABRA5, DPP6, ROR2, RUBCNL, RBM10, USP29, FAM50A, PCDHA6, POLR2B, GPRASP3, WSCD2, IRAK1, ARHGAP4, MYO1F, GABRG3, MBD3L1, FAM3A, INPP5F, KCNIP4, RADX, BACE2, PQBP1, IDH3G, SLC30A8, UBE2A, APLN, SLITRK4, VAX1, UBP1, BLOC1S6, NALF1, RAI2, CLCN5, ILF3, PPEF1, G6PD, PEG3, CDH4, RENBP, PLXNB3
